Paper: PMC5940770 (part 21 of 49)
Gene lists read by software from the paper's tables and supplementary files (Rummagene). Names were converted to human gene symbols, whatever the organism studied; row order is not kept.

Column: 41598_2018_25357_MOESM4_ESM.xlsx-Pathway_database-Unnamed_92
Caption: we queried the induced DE genes in the MSigDB database32. Nine of the top 1**5**  Supplementary table 5
Genes (398): CXXC1 INTS11 CXCL12 G3BP1 ATRN CX3CR1 DERL1 SSPN KCNMB3 IL17F CACNA1H SPATA4 CCR1 CXCL3 UBE2B RICTOR NCAN NAGK GABRG2 ATG4C ILK MIPEP SNRPD3 P2RX4 GYS2 IL7 UCP3 MBL2 CHEK2 PSMD11 TRIP6 CLN3 NDUFB7 TPM4 H2AC20 BTG4 KHDRBS1 S1PR3 PMS1 LPAR3 PGLYRP1 SLC22A8 PSEN1 PTCH2 REC8 UBB OR1F1 RPL37 SPINK5 RRAD UHRF2 GXYLT1 ERCC2 RAD54B MEST SERPINB8 STXBP1 LDB1 DVL1 LST1 RBBP8 MYO16 MYH10 SAA1 HTR6 CDKN2D FAF1 TBX3 NPY TRAPPC10 PRKACB GNPDA1 SLC44A2 CLCA1 POFUT3 CXCR2 SCN9A EIF5A ST3GAL3 GNG13 IDO1 PALLD MAT2A HSP90AA1 FLT1 GRM3 CANX AKT1 CRK NLRC4 PTPRB NEU4 CSNK1D PDE8A CDK17 CHRM3 GLI1 IDH1 SIRT1 PARD6G PSMB10 PPP2CB GRIK1 IMPA1 GPX3 GHSR BCKDHA FRK GATA3 FOXL2 CDKL5 DYRK1A ANP32E CSPG5 SLC20A1 HNRNPK CDCA5 SPN PIK3R1 CDKN1A RPL24 KCNN4 SLC2A4 STAT5A OPRM1 FGF10 S100A12 SNRPA CIRSR RECQL STAT6 CDK4 PRSS3 ITIH1 BRCA1 PPP1CB VWC2 IL20 KPNA2 NDUFA5 INHBB DBF4 CHFR SPTBN2 CYB5A PDE4D HRAS PCNA LARGE2 HSBP1 SLC7A7 SMARCC2 COQ7 MYL2 RAF1 BTG3 SMAD3 PRKAA1 EPHA8 KIF5A NDUFV2 PSMD9 BRF1 MAT1A NKX2-5 GGT1 MAP4K2 MAP3K6 CTRL IL4R GPAA1 GHRL CALCA UPF1 GLMN COL7A1 KCNQ3 POLR2A HCLS1 LATS2 RPL35A LAT2 ESR2 LMAN1 CDC23 SOD1 DCC BST2 GYG2 ATP2A3 CBY2 TMEM9B MED26 WLS PRKAR1B POR RCC1 NDUFS3 RHOF PEX10 RCAN1 NECTIN3 EIF3G DRD2 CLN6 ZRANB2 SHC1 GRPR PEX7 LAPTM4B PABPC1 ITPR2 SCAP PLCG2 PSMD13 CHEK1 FGFR4 TSC1 COLEC12 IQGAP1 DYRK1B CFLAR PPT1 DEFB119 AMFR NFIX HMGB1 RACGAP1 CARD9 PSMD6 TBL1X GNB3 POLR2E EXT2 NUP54 B3GALT4 H4C2 SORBS3 ORC6 SCUBE1 HRH1 PIK3R3 PIK3CB PLPP3 SLC9A6 COMMD1 UQCRB B4GALT7 NLRP3 LONP1 CTSA OR2C3 GCLC ATP6V0C HDAC9 CLCN1 LIG1 SEC24C YES1 TRAF6 CAMK2B PSMB5 RHEB CLCN5 CDK11B NTRK2 MAPK14 AURKC DDX11 COL10A1 UBE2K ONECUT2 IFNAR1 RGN EIF2AK2 ITPR3 MED1 KCTD13 PPP3CC GLIS2 LILRB1 TAF6 PSMC4 KCNS3 MAP3K7 DNMT1 SEH1L MALT1 EGFR EDN2 LATS1 CNR1 DUSP10 COX7B RASA3 PRKX RNF7 SMARCE1 MGLL LIG3 JAZF1 MYO5A TMPRSS3 CERS5 EHD1 MATN3 TUSC3 GNAI2 HEXIM2 RPGRIP1L CD40LG CD38 BOC AQP4 KCNK3 CD59 IL13RA2 PSMB2 VPS4B CYP1B1 EIF1B LCK GP9 KIF23 JAM2 BACE1 ZNF136 CD70 PTEN FGG PAIP2 GCK EXOSC1 MRPL3 KRT18 VAV2 IL31RA CLASP2 ARFRP1 MYO6 DRD5 EI24 DSCAM CLN5 CAP2 CRY1 MARK4 SSTR1 UBA1 CXCL5 TIMM44 DPM3 CCL7 UCK2 HPRT1 DPP8 KPNA5 SMPD4 TLR2 NFE2 KDR EDF1 FOS KCNJ10 FHIT WNT3 SELENOS RPP38 BNIP1 TAS2R16 SCIN HELLS ERP29 NR2F2 CXCR4 NUP88 KCNK4 RGS3 RAE1 KCNJ6 DNMT3A GML CYSLTR2 ATP6V1E1 HTRA2 NR0B1 HSPA1A EIF2S3 AQP8 RFC5 PTHLH MMP10 ATP5PB SMARCC1 BCL3 EFNA5 NFATC2 PPARD

Column: 41598_2018_25357_MOESM4_ESM.xlsx-Pathway_database-Unnamed_93
Caption: we queried the induced DE genes in the MSigDB database32. Nine of the top 1**5**  Supplementary table 5
Genes (398): CDKN3 TLR3 NANP ANPEP UBE2L3 NAA15 MBL2 MED10 VAV3 KIF13B SPHK1 SLC9A7 PSMB6 CCRL2 GCM2 FIS1 PYCARD GMNN RALBP1 ESRRG GGT5 NR5A1 UBE2C CACNB2 TFPI2 FLNA BACE1 H2BC21 GNS PRKAR2A FGL1 ST3GAL4 AQP9 ERP44 TTN GNA11 SMAD2 EPHB2 MAP4K3 PTPN11 PIK3R5 RPL26 CSNK1E LPAR2 IL17C PSMD12 MAGED1 ZDHHC13 BNIP2 LIPE COL11A1 GNAI3 VARS1 MYH9 CR2 MYO6 NFE2L3 CAMK2D RASA4 CHM NTRK3 CDK2 LIG3 UBB KHSRP S1PR4 CLIC4 GLI2 MCHR1 RAF1 ICA1 KCNJ12 SERPINB9 HAUS2 OR1G1 CLN6 RPL8 UBA52 KCNQ4 CDK2AP1 SCRN1 GDA AVPR1A LATS2 SPACA3 H4C3 EXOSC10 SSRP1 HSPA1B PPARG NRIP1 CERS6 MTM1 SIAH1 CXCL1 MMP11 PSMD14 DCX PRKAA2 KCNMB4 HSP90AA1 S100A11 UTRN CTF1 PDLIM5 GRM4 NOTCH4 COL8A1 NLRP1 DR1 MATK EIF2AK3 GNB4 GBX2 SMARCE1 RPP40 SEC24D COX8A S1PR3 CXCL6 SMARCA1 PPP2R1A IFNAR2 PSMB3 EPO ATP6V1A HFE AMOTL1 BTN1A1 KCNIP2 RFC2 P2RX7 OR2D2 CCR1 AKT1S1 PMS2 RRAGC HES6 AQP5 CDKN1B GNL3 THEM4 LMAN1 CLCA2 IMPA2 SPO11 RECQL4 KCNK1 RNF103 NDUFA6 FLT3 POLR2B PLPP2 EIF3H RPA1 NUP93 PTPRC FXN CLCNKA POLR2F CNTN1 HNRNPL WNT3A NUP62 CXCL5 NDUFB8 MYL5 EBI3 RHOG LHCGR PAX3 SLC24A1 HTR2A SMC1A FXYD2 CHEK2 CCR10 SCNN1A OR1D2 FUT2 MAPK15 FYB1 IL20 FYRD1 NDUFS4 NR0B1 INSR BCS1L DBNL CLN8 RPS6 UQCRB TNF GYS2 JAM3 RPS6KB2 EGR1 MRPL41 S100B CAPN3 PABPC4 UBA2 DRD4 CPSF6 ERCC3 MYO9B PRKCA SOD1 EIF2A PSMC5 CDK5 SYK MXI1 KRT18 PPARD CRTC1 CARTPT IDO2 PARVA PSMD7 FSHB RANBP2 STAT5B CYP24A1 IL5 SIRT2 PGLYRP2 PSMB2 KCNK5 KIN PPP3R1 SLC25A12 BTG4 IL4 TAF9 PIK3R1 CLCN2 HBEGF NDST1 UCP1 PDE8B SYT5 NMUR2 GABRG3 CHRM5 NFRKB DYNLL1 KIF25 PPIH LAPTM5 PLCG1 CD3G MAPK8 SNRPA1 MAP4K1 SSTR2 ATG4D CAMKK2 RGS1 PEX12 GXYLT2 EIF3A GRIK2 KIF5B PSME1 PRKACG RHOA CDH1 BCKDHB BRCA2 ATP2C1 UBQLN4 LIF SSPN SMARCC2 HEXIM1 COX10 MAT2B NOD1 CDC26 GHSR TGOLN2 GSPT1 NNT SLC4A3 ARHGAP1 SLC7A8 CIAPIN1 EFNB3 MDFI PAIP2B BTK DYRK2 SLC30A3 NDUFV3 RND1 IKBKG CAPS KPTN YWHAG TBX4 PAFAH1B1 BPNT1 FGF11 ORAI1 CRHR1 MAFA TMX1 PKMYT1 DAXX HTR1A RPL36 MEFV OMP E2F1 MGP SOS1 EHD2 SIGIRR CXCR4 PPP1CC ZMIZ2 HTR7 CNR2 HTATIP2 BRIP1 ITPR3 PTTG1 FANCA ST6GALNAC6 BACE2 KPNB1 HGS REC8 SPTA1 CXCL13 EPRS1 PDE5A EBNA1BP2 IL22RA2 KCNMA1 UPF1 UCKL1 MAP2K3 MIF DYRK1A XRCC5 PRSS36 RTKN LAMA1 SLC35B2 ELOB KCNQ1 EDNRA AZU1 ITSN1 ECH1 CS CYSLTR1 NFYA MATR3 GPER1 KAT5 KPNA6 LTF LMAN2L RPL37A MED27 IQGAP2 DERL2 B3GALT5 FOSB CD70 TNFAIP3 TBL1XR1 ATP5MC1 GNG2 MAD2L1 GRB2 RAB22A CITED1 DDX19B SPG21 HRK ATP6V1E2 ACKR1 LAX1 ZNF274 SNRPE DEFB121 CHMP1A EIF5A SPG7 GTF2H1 RICTOR CD74 HMGB1 EBP

Column: 41598_2018_25357_MOESM4_ESM.xlsx-Pathway_database-Unnamed_94
Caption: we queried the induced DE genes in the MSigDB database32. Nine of the top 1**5**  Supplementary table 5
Genes (401): BPTF MRPL51 VAMP5 PPEF1 CEBPG VAPB CDK9 EIF3B DIS3 EDF1 MUC4 ARF1 KPNA1 NPC1 S1PR4 AVPR1B L1CAM KCNJ14 PSMB4 RPS11 YBX2 ERBB2 KPNB1 GNG3 PTTG2 KCNK10 PIK3R2 SCNN1D FANCC IFI16 PPP2R1B B3GALNT1 EFNA3 TRIB3 CLIC5 EXT1 MYH9 TNFRSF10B NR0B2 NSD1 CRTAM MAP4K4 SMC2 KIF2C GRIK3 ATP6AP1 AQP6 SLC9A8 PRKN SKP1 MED11 YWHAH IQGAP3 CDK5R1 POLR2C ERF RPL36A RBM5 BTN2A1 FLNB KCNMB1 RANGAP1 HPX PRKCB DTNA KCNQ5 AMTN UBE2D1 OR1D5 MAP4K2 TAB1 EXOSC9 CD101 MYO3A CIT DEFB123 NOD2 PKD2 PTPRD OTX2 BET1L NDUFB9 HSPA1L INPP5K COL12A1 SMAD3 KIN NF1 TNFSF14 TEAD1 KLHL2 MED30 BCKDK SRC GNAL SMARCD1 PSME2 PRKAB1 HSP90B1 GABRP MDM2 OPA1 KCNA1 CXCL10 DRAP1 FUT4 CTNS DBP CNN2 WWP1 CCR2 PPP2CA LAMA2 CLCA4 MMP12 PPP3R2 CD74 COL9A1 IRAG2 PHF5A SNRPB HIPK2 RASAL1 IRAK1 FAF1 GTF2F1 RRAS HEXIM2 SYK GLIS1 ZNF593 LPAR2 CUL1 CXCL9 RTN4 XRCC6 RICTOR SLC30A5 SERPINF1 NFYB MTMR1 CRABP2 HCRT NDST2 SSPN GRM5 MAPK8 RPL37 WAS CDK7 RPS6KB1 CADM1 CLCN3 PPARG HTR2B GNA12 H3C15 IL5 CDH13 SEC22A ATOX1 TGFB1 SMARCC1 NPAS2 MAPK4 ARHGAP27 SLC4A4 HCLS1 S100A6 BTF3 ZDHHC17 CASP1 KALRN EZH2 G3BP1 UQCRC1 OPRK1 EPOR TFDP1 EGR2 BAG2 GSTZ1 FLT4 ATP5MC2 MGST1 SSH1 CXCL6 ANXA9 RND3 GHRL ALAS2 ROBO2 RPA2 RFC3 VAMP2 MGLL PDE6A MASP1 PSMB7 PAX4 SLC7A9 RPL38 MADD LCK TRPC4AP SSTR3 GLDC CIAPIN1 LMO4 HSP90AB1 POLR2H C1GALT1 NDUFS7 EIF2AK1 GNB5 NUP85 CXCL14 FOSL1 COX15 H4C4 IFNL1 PSEN1 CDKN2D UBE2N TMED10 CANT1 SUPT16H KRT19 RPS27A EREG CNTFR KIF9 CYCS PSMC6 CYBB MCL1 PRKCA DRD1 FXYD1 ICMT CHRM1 NOAZFP CANX RHOD RRAGA SLC44A2 DNAJC1 GLYCTK GCM1 RPL8 TGFB2 NDST1 RBBP4 KCNQ2 CYP26A1 CXCL2 PPP1R10 CD40LG MAD2L2 STEAP2 GYG1 BACE2 IPO5 E2F6 HTR2C BNIP3 RPA1 CBY2 LIN7A NME1 SIAH2 NFKB2 SLC24A2 KCNN2 WNT4 SAA1 KCNIP3 SPTLC1 EP300 TBP PSMB3 LGMN UBA3 CALCA PSMD13 LRR1 MCCC2 PRKAG2 LNPEP CSNK2B PCNA TCOF1 IFNB1 IL5RA UBE3A SEC31A LTB4R RECQL5 MT2A PSMD2 MCTS1 PLCG1 RINT1 ATP7A ST8SIA1 GOT1 MC4R INPP1 NOX1 POMC RPL26L1 FGL2 CNR1 CIDEA RAB5A COMT SLC25A13 ATP6V1F PEX13 EDNRB N4BP2 PRKAR2B EIF2AK4 EIF3I PBX1 CX3CL1 FGF12 UCP2 PRKAR1A RAC1 FSHR EFNB2 SPINK5 HDAC6 IL26 SIRT4 TLR4 CITED2 RPS19 ECHS1 GLE1 ERCC2 OR1I1 SSTR1 CKAP5 RPL9 NAA16 NFYC PPP1R12A MEPE SNAI2 HAS1 MAP3K10 UMPS IL22RA2 PPM1A ST3GAL5 LIG4 DLG1 HABP4 C5AR2 TERF2 GTF2H1 KCNK6 MYO9B CETP ECE1 CDH23 MSRB1 OR2D3 NUP58 UNC5C DDX25 RACGAP1 PGLYRP3 CDKN2A MYL7 CYC1 CARTPT PLK1 SPRED1 DDIT3 BABAM2 DUSP2 PSMD8 ELOA INHA YBX3 CLCNKB DERL2 PARVB CARD10 SUN5 RHOH NDUFA7 ITPKA B3GNT5 CNBP HTATSF1 SNRPF GLI2

Column: 41598_2018_25357_MOESM4_ESM.xlsx-Pathway_database-Unnamed_95
Caption: we queried the induced DE genes in the MSigDB database32. Nine of the top 1**5**  Supplementary table 5
Genes (394): RAF1 PTPRE ANKFY1 NFATC3 RAP1GAP EIF3C ETV1 LRRFIP1 EXT2 RBMY1A1 HCRTR1 SSTR2 ST3GAL6 DLC1 NR1H2 CXCL11 LILRB1 RPL37A GUSB MASP2 EED DBF4 SIAH1 PRICKLE1 PRKCA GOT2 GLP1R BUD31 GABRQ CLOCK CNTNAP1 EIF3J BRAF ERBB3 SSH2 PAX5 GNB1 IL27 KPNA1 AQP7 TCEA1 CALR DERL1 MST1R LAMA3 SLC9A9 EFEMP1 PPARGC1A H4C5 GNA11 GPD2 KCNQ3 CIDEA B3GALT2 ARF6 PPEF2 HTR2C HIF1A ELP1 GLI2 CXCL9 ZW10 CDH13 PRKAR1B HYAL4 RECQL HELZ2 RPTOR TLR5 NDUFC1 HSPA1B NUP42 ITGA1 COL13A1 OPA3 MAP4K5 MAP4K3 DAXX NKX2-8 HGF CXCL3 KCNJ15 CASP14 NNT SMC1A DLG3 CGA GTPBP4 SEC22B AP1AR ERCC3 KRT20 GNG4 GYG2 GDF9 SMARCC2 GLIS2 FLNC CDK1 FOS UQCRC2 BIRC5 TNFRSF1A MED12 RRAS2 VCL CDKN2B PSMD14 CAPG SLC24A3 EIF2B1 CPOX LGTN DEFB124 KCNC4 HMOX1 THBS4 NUBP1 WNT5A HIRA CIDEB MCL1 KCNMB4 EGR3 MGST2 SPRED2 TSC2 IPO5 TEAD2 TNPO1 ATP7B MAP3K5 PIK3CA TUSC3 MIF UPB1 NAMPT DHPS CHRM3 GTF2H1 SLC5A1 CYCS CSF1 RPS6KB2 DDX39A EFNA4 ZNF85 RHOJ SMG1 HSBP1 INA KLF7 LIPA RPS4X PSMD9 HTT KIDINS220 EGFR BAG2 PATZ1 PSME4 DRD2 CXCL2 RPA2 ATP6V0B NDUFS8 PPP2CB PLK1 WWP2 CDKN1A IFNG HSPA2 PRKDC POLR2K CNR2 RPL39 CLCN4 CDK6 KIFAP3 THEM4 BAG4 PARK7 CHEK1 RPS19BP1 MYL9 CARD8 HAS3 SSPN KPNA2 DDIT3 MYO6 SAA1 CASP10 NEK11 NUAK2 INSL3 PDPK1 TAB2 CLCN1 DOP1A PRKAB2 CYP4F11 MYOZ1 ID4 PKD2L1 RPLP0 RPA3 SCNN1G IPO7 COPA REV1 INHBA RAB7A PPP1R12B CXCL1 XPO1 NELFCD SUPT4H1 ARHGAP29 FGF13 CAPZA1 STUB1 PTGDR ITPKB FUT5 CLDN16 MRPL52 MIA3 BTG1 S100A1 NRIP1 MTMR14 POP4 COL9A2 MALT1 LYST LRRC41 MAPK6 PPP2R5A PSMB4 KCNN3 UCP3 XCL1 TLE1 SMARCD2 SPG21 EGF OR2C1 TEAD4 EIF2AK3 PRKCB CD14 CITED2 SMS GLG1 NDST3 IL6 FAS MAP3K11 OR2F1 CNTROB SEMA4D PLCG2 MFAP5 PRKCQ VEGFD TAB1 SLC30A5 ATP6V1G1 B3GNT8 UBE4A DTX1 NFKBIB PSMB5 SIRT5 S100B MMP13 KCNS1 UBA6 GRIK4 BTG2 NME2 BNIP3L SPARC NDUFA8 ORAI1 MSRA RFC4 RPL24 TRAPPC4 ETS1 NCBP1 GNA13 SMC4 TESMIN CLIP1 EPGN ISCU KNTC1 LMAN1 OR10J1 LRP1B SNRPB2 ALDH1A1 KCNK7 AVPR2 RBM8A PTTG1IP CORIN PBX3 PRKAR1A PDE6B ROCK1 LRCH4 IRAK2 GMFB RASAL2 TERF2IP TFPI2 RYR1 NRM FRK GNAO1 PAPPA PSMD1 INPP4B CCR3 CAPN1 FOSL2 RCE1 IL31RA ESAM CYP27A1 GRP RBX1 GLS2 SMARCA1 SSTR4 SYCP1 MAFF UQCRH CDO1 LYN PGLYRP4 SH3D19 GNG10 CKS1B GNAQ H3C14 CST3 MED4 FANCA POLR2D STX12 FXYD2 PSMD3 PEX14 RND1 CREB5 SPI1 CDC27 DUSP22 SNAPIN CD70 SNRPG HMGB1 CDKL1 DBH PRKCG ST8SIA3 ATP11B PLCG1 WASF1 RPL9 OR1J1 EZH2 BCL10 KCNK15 IFI6 EDA RPS6KA3 MDM4 SERPING1 LPAR3 NUP88 PNKP UBE2D2 ECI2 CTCF NDUFA1 CUL5 ATP5MC3 PSMB8 GRM6

Column: 41598_2018_25357_MOESM4_ESM.xlsx-Pathway_database-Unnamed_96
Caption: we queried the induced DE genes in the MSigDB database32. Nine of the top 1**5**  Supplementary table 5
Genes (390): IQCB1 DLEC1 MAP3K13 B3GALT4 SERPINH1 GLI3 PAX6 HRG COLEC12 MED13L OSM TAOK2 MAP3K6 FXYD3 CRH LRP2 PPP2R5B EDA2R GLRA1 ST6GAL1 GRPR STX6 PLN TEAD3 IL6R LAMA4 KCNK17 SSTR5 CH25H ETV7 CUBN MPHOSPH6 PPOX CREBBP GP1BA WNT5B SRSF10 RPS7 ARHGAP4 MAP1A UBQLN4 CYP2A6 PPM1A EFTUD2 ITGB1BP1 DOP1B ZWILCH CDKL3 MIF REC8 HIVEP3 CARD8 CCR4 CD74 PEX16 SLC24A4 ALDH3A1 CXCL5 TGFB1 RFC3 OR2F2 DNAJB6 MAFA CXCR1 MYBPC3 ATP6V1G2 EIF2B2 KCNQ4 NUP107 EGFL7 EIF2AK4 SMARCC1 SRRM1 KPNB1 CASQ2 NAGPA TAB3 DNM1 WASF2 ARB2A CORO7 MTHFR PEG10 IL9 NDUFV1 MRPL55 KPNA2 PDHB AP1G1 GGN ELP1 BRSK2 CXCL12 SIRT2 ELOC CXCL10 TPR GNG11 CARD9 NCOA6 CLASP1 MYL11 ANKH ENPP7 IRAK3 KCNN1 CHRM1 HK1 MMP14 CDKN2C GNAQ CAPZA2 CIDEB LMAN2L HMGA1 SMARCA5 KCNN4 B4GALT7 ERC1 PRKAR1B PTPRF C3AR1 DEFB125 PINK1 INHBB NCALD INCENP RARA PAWR MAP3K12 SH3GL2 CPNE1 CAPNS1 KCNJ3 HSPA9 CST7 PIK3CB CYB5A AQP8 MARK1 EFNB3 POLR2E GTF2H4 D2HGDH ERN1 FOSB PSMD4 FMOD PSMB6 SCIN SERPINB2 STEAP2 GMFG AXIN1 DEDD OPN1LW PPP2CA RPL26 FGF14 HSPA6 COL9A3 PMF1 GPX3 NR1I2 RPA3 NSD1 GLIS3 ENPP2 PSMB5 INPP5D BCL3 OR2H2 EHF ROBO1 BAG4 FCAR CDK5RAP2 FUT6 SLC30A5 ID1 MED6 ATP1A4 KRAS RFC5 INHBA TRIM23 MGP MAP4K4 EPHA5 RYR2 CKAP5 SGK1 MYO9B THEM4 POLA1 CSGALNACT1 PTTG1 P2RX1 ST8SIA5 PRICKLE2 GNB2 FOS TINAG CDK1 CDK5 MADCAM1 NKX3-2 DCTN1 PSMD10 MFN2 H3C13 M6PR PTPN6 MECP2 SMARCD1 H4C6 CTNNBIP1 STAT3 KDELR1 CLCN2 DUSP3 SYCP3 DLG4 F10 GYS1 CYSLTR1 SPINK5 WHRN TFAM PBX4 PPP3CA PPP2R1A MCM7 SCYL3 HCRTR2 IFNGR1 CNBP RAB3GAP2 PRKCD TNFSF10 RPL38 KCNS2 RPLP0 CASP3 VDAC1 RPLP1 FASLG BTG2 HCFC1 SSTR3 SHC1 FJX1 MBTPS2 KIF1B HACL1 SMARCD3 SOD1 SNCAIP IFNL1 NDUFA10 MYC KRT7 GRM7 ADGRV1 SMG5 TLR6 CDC34 XRCC4 PTGER2 MGST3 CEBPB CLIP2 RPS27A CXCL9 KIFC1 NEK6 SLC5A2 UQCRFS1 RAP1A EEA1 GRIK5 BMF CDK7 GNAS CACNA1H OR1J2 RPL3L SNRPC GNG5 RABEP1 RHOQ NUP93 CIDEC MTNR1A OSTF1 DRD3 UPP1 FAM32A IL10 COL17A1 NDST4 ATP5PF GAK RASGRP3 RBMX SPOCK2 UBE4B PPAN NDUFC2 GNA14 UBA7 PRKAR2A COG2 CLCNKA LLGL1 TOMM22 KRT3 PSMD2 GNA12 PSME1 PRKACA TRIB3 MAP2K3 BNIPL ARFIP2 LRSAM1 YWHAB CAPRIN2 S100A11 INSL4 PPP1R14A LSM1 NFYC GABRR1 EIF3D DBNL CDKN1B PSMF1 BUD31 ATRN NFATC4 HTR2B POLR2L XCR1 PDE6C SLC40A1 UBE2D3 NDUFA9 PACS1 BAG5 PAPPA2 GLUD1 SMC3 SEC22C NUP205 REN ATP6V0C ST6GALNAC4 LTB4R ITGA10 FOXD3 MAPK7 ING2 PSMB9 NVL ITGA2 TAB1 TLE2 DUX1 RAPGEF2 EIF4A2 CLNS1A DERL1 CD160 RPS6KA6 IDO1 MTMR2 CHST4 RPS6KB2 FANCC SUPT5H KCNMB1 TAB2 ITPR2 KCND2 MPO VEGFC PTK2 ITPR1 STAG3

Column: 41598_2018_25357_MOESM4_ESM.xlsx-Pathway_database-Unnamed_97
Caption: we queried the induced DE genes in the MSigDB database32. Nine of the top 1**5**  Supplementary table 5
Genes (389): VEGFD GLMN HRAS SMG6 CKS1B SIRT6 MPHOSPH9 KCNN3 NR6A1 CD19 VPS9D1 DPH3 PEX19 ALDH4A1 CARHSP1 SMARCE1 TSC2 COL18A1 KDELR2 SMARCC1 CYTL1 DEFB126 GNA15 NUP58 SI TBK1 ITPR3 CXCL11 OR2G2 GYS2 NOTCH2 SULT1B1 MYBPH PLOD1 CDK5 CDKN2A FGF16 DEK SLC11A2 POLR3A DUSP4 GLUD2 PRKRA CTLA4 IL3 SERPINB9 ATP5PO IQGAP1 SHROOM1 ITGA2B ITGA11 RABEPK DRD5 PTPRG PTGER4 GALK1 RHOT1 TRIB3 GSPT1 RNPS1 RYR3 GRK1 ATP6V0E1 KPNA3 SRSF1 DOC2A ANKRA2 CCR5 TAFA1 TLL1 COX18 FOXE1 BCS1L CYP2C18 F2RL1 PPP1R2 CARD11 CASP4 PIK3R1 UBR3 PRKAR2A ARHGEF1 FOSL1 WASF3 COLQ STIM1 PPARGC1A GNG7 PTTG2 EHF SERPINI1 MED7 LGALS1 SLC24A5 MAG GNB3 RAP1B OPN1MW EIF2B3 RASGRP4 MAP2K6 CEBPG GOLGA3 BTG3 FKTN GNG12 SSTR4 CDK9 MAN2B1 GSN HSBP1 HSPB1 IL6ST PSMB6 TEAD4 RRBP1 SLC5A3 B3GALT5 PICK1 SMARCC2 CHAT MEP1A PTPRC TAOK2 P2RX2 RPLP2 HERC5 AP1G2 MAP4K1 SNAP23 RPL26L1 TLE3 SNRPD1 GADD45A IKZF3 TAF1 GRM8 LSM5 UQCRH TESK2 MTMR3 GABRR2 DYRK1B FEV HPSE INTS1 MYO18A EIF2B1 PSMD3 PRKCE TOMM34 TLR7 RB1 SPACA3 GNAS HCRT LRP1B RPLP1 HSPA8 NFE2L1 SSPN ITK RPA1 EPHB2 CIDEC TAOK3 CACNB2 GAR1 DCTN2 DNM2 UGGT2 ID2 PPID AVPR1A GRIN1 NDUFAB1 DRD1 LETM1 POLA1 ARHGAP5 CXCL6 NDE1 NIM1K CHRNA7 MED1 CASP10 ST6GALNAC6 MAPK8 LINGO1 POLD1 CRHR1 OVGP1 STX12 TINF2 TBL3 DHCR24 CPNE3 AXL S100A6 DCDC2 RPL10L TAB3 CXCR2 CRHR2 MED14 CXCL13 NAMPT H4C7 KRT9 EREG TNXB PCSK9 KCNQ1 CDK5R1 ST6GAL2 KCNMB2 FUT7 OR1J4 IFNGR2 NUFIP1 C5AR1 OR2S2 ROBO2 IPO7 GSC2 PIF1 EIF3E CDKL5 N4BP2 MAPK3 DLG5 SUPT4H1 MAP3K2 ITPR2 SLC40A1 DBT PRKAR2B PDK1 MKRN1 CLRN1 CASR MMP2 TCFL5 NDUFA2 CREG1 CORT EGFR RPS6KA1 H4C14 AQP9 RPL4 FGF18 GEMIN2 PDE6D CLCF1 SMC4 LTB4R2 S100B INHA PSME2 RRP1 NLRC4 PF4 GHRL CUX1 RANBP2 NCKIPSD KCNS3 LIG1 BAG5 RPL39 SUGT1 MPZL1 NFS1 NAGK EDF1 UPP2 MAP1B PSMC1 PRKX CLIP1 UBE2A PEX14 SENP1 NFATC2 MTR FAS ETNK1 CLCN3 NRAS NUP133 VDAC2 CLCNKB ISCU GNA13 WNT6 MNT FCGR1A CNFN MAP4K5 CSGALNACT2 KRT7 CARD8 RASA1 ZWINT MAP3K10 BCL10 EIF5A BPTF LRP3 RHAG INHBC COMMD7 PPM1B SHC2 DAPK2 SVOP MAP3K13 INPP5E KPNA1 ATP2A1 ATP6V1G3 EIF2B4 KCNK3 HADHB BST1 RARG F11 NKX2-1 IL1RAPL1 BACE2 SMARCD3 CDC42 MEIS2 CILK1 NDUFS1 SLC4A11 KLC1 UBE2E1 SMC1A SOS1 OGN MPO PSMB7 LAMA5 PSMD5 PTK2B KCNJ4 EIF4A3 PPP2CB OCLN SH3GL2 HSPA5 THBS4 CDKN2D PPP2R5C TNFSF14 PSMD11 CHST5 ERN2 LTBP2 TFCP2L1 PARN KCNIP1 DERL2 RSF1 GTF3C1 SRSF12 MAGI2 MARK2 ELF1 TYR PPP3CB POLR2F KCNS1 PRKACA YARS1 FXN TSG101 PAK2 PRKACB BMPR1B MRPS24 OLA1 DNAJC1 WNT1 GP9 HMGA1 HMGB1

Column: 41598_2018_25357_MOESM4_ESM.xlsx-Pathway_database-Unnamed_98
Caption: we queried the induced DE genes in the MSigDB database32. Nine of the top 1**5**  Supplementary table 5
Genes (392): DNAJA2 SLC8B1 PTGIR EIF4B COMP TINAG STX6 EIF3F PPP3CC DECR1 SLC4A11 TAOK3 ATP6V1H GALR1 MYO18A GADD45B PSMB7 SMARCD1 HEXIM1 RPL39L GHSR RAD21 PSMD4 DMBX1 PSMF1 NUP153 RABIF RHOT2 CLCN4 GEMIN5 SMARCC2 GALK2 OXSR1 RFC2 ARRB1 NEXN SEH1L UBE2G1 INHBE MRPS7 ARHGDIA RPL3L SNW1 ST6GALNAC6 FGF17 DEFB127 NDOR1 RRP9 NFKB1 SUPT5H MON2 RERE CAPN15 RPAIN ID1 USH2A CDKN2AIP MRPL10 GNAZ MMP20 BPY2 GJA1 DUSP5 VAPB TAF10 PDE6G MAP2K7 SMC1B PPP2R5D C9 UBR5 POLR2G TGFB2 MAN1A1 IL31RA MAPK12 PRKCG F2RL3 FUT9 BATF3 KCNQ2 E2F1 RUVBL1 LASP1 CLN3 CNTRL NLK KARS1 CXCL1 SNAPIN CNGA1 ATP6V1C1 CDT1 CHUK DEFB1 DUSP16 EPHB6 TESK1 DIABLO PCSK1 PDK2 MRC1 DYRK3 ROBO3 KATNA1 TICAM1 CXCL12 PTPRH CXCR3 FOXF1 POLR3B NR0B1 WASL SOD1 B3GNT5 ATP6V1B1 GRPR CFHR1 CNN2 GPR68 IL7 KPNA3 FMOD CPNE6 MYO16 LATS1 DGCR6 SRSF11 NAIP EGLN1 FOS SERGEF NUP62 PFDN5 ERG CDK5R1 MARK1 TLCD3B SHROOM2 SFRP1 KALRN SDHA POLA2 EIF2AK1 CRHR2 LAMB1 PRKAR2B SERPINI2 IGF1R GNA14 NOD1 MEN1 THEM4 LGALS9 HTATIP2 KCNMB3 GRIN2A GRK1 ITGA5 TGS1 GNAI1 HAS1 B3GNT3 HDAC10 CALCA CREM UQCRHL BTG4 LTBP2 RPS10 TEC RPS6KA2 BST2 PIK3R2 F11R PSMD12 CCR6 MAP3K4 NOTCH4 RPL41 TBK1 CHKA PTK2B COL19A1 EMP1 LIG3 UPRT TMSB4Y ITGA2B CDH1 KCNJ5 DAXX MBNL1 RBL1 TNFRSF11B H4C8 INHBA CHM HRH1 PSMB8 NNT ELF3 PYGB GLYAT KLC2 PDX1 OCLN TNFSF15 FAAH PSMC2 ELK1 PRKACB P2RX3 METAP1 TCHH NF1 ST8SIA1 HASPIN PRKCA CKS2 GNG8 SP1 LIMD1 MT2A ALDH5A1 NRG1 CARTPT NPM1 ETS1 SERPINI1 KPNA4 SLU7 SPO11 MAP4K2 CASP2 DNAJC1 H4C15 ELF4 NUP42 ATP2A3 GSTZ1 RHCG SMUG1 HOXC6 CARD14 CXXC1 RPLP2 EDN1 DCTN3 CBY2 MED11 ITPR3 OR2G3 OXA1L MYH6 ANKRD20A1 ID3 ZER1 PSMD6 MAP3K5 POLE LRP8 SSTR5 MED15 CXCL9 HNF1A TLR8 USO1 MTMR4 HCRTR1 CLDN16 PEX26 GTF3C2 TONSL NDUFB1 MAST1 FOSL2 FLT1 NAP1L1 PPM1D NAT1 GNG13 PPARGC1A WNT7A KCNV1 DNAJC3 OR1K1 CLCF1 RASA2 CDKN2B SHROOM1 SH3KBP1 SYN3 KCNK4 MC1R CTPS1 EIF2B5 RCBTB2 CD2 DRD1 AVPR1B OXTR IL4 CASP6 SCN11A BCL3 FXYD1 S100B NDUFS2 ARCN1 SUMO3 ITGA2 SLC22A12 CKS1B MXD4 CDC42EP1 GTF2H1 OPN1SW UGCG EIF2B4 CBLN1 EIF2B2 SHC3 BET1L CPD PTPN11 URI1 NMUR2 TSC2 CDKN1A JUP LPL MRE11 COPS2 TLE4 NDUFA3 RPA2 TIPIN FIGLA PTPRC SLC5A6 CARD9 CXCL14 MAPK9 HAO1 DOCK1 VDAC3 POU2F3 STAT3 CREBBP RAPGEF1 PPP2R1A SLC17A2 GOLGB1 BCL10 MAP3K11 GTF2H4 FCGR2B BNIP1 INTS10 TSHR OR3A1 RAF1 IKBKB SNRPD2 STEAP2 HS3ST3B1 MAP1S OMD MEIS2 CYP2J2 UBA52 ADGRL4 PIK3R1 UBE2B MPZ INPP5K NANP KCNS3 POLR2A ELOB KCNK3 SMG7 IFNAR1 KHDRBS1 CTSC PPIG PRKACG AP1S1 RPL27 MANBA GNB4

Column: 41598_2018_25357_MOESM4_ESM.xlsx-Pathway_database-Unnamed_99
Caption: we queried the induced DE genes in the MSigDB database32. Nine of the top 1**5**  Supplementary table 5
Genes (380): CXCL13 INHBB NBN INTS12 ITGA9 CARD8 SLC17A3 PCSK2 HNF1B PEX3 H4C9 SLC5A7 ZNRD2 PPP3R1 SDHB CSNK1D PSMB9 PSMD5 ATP2C1 MCOLN1 POLE2 SCN1B FATE1 HAS2 DIRAS3 FADS1 NAT2 ITGB3 SRSF2 NPAS2 RAF1 EDN2 GNG2 ST8SIA3 CDKN1B TICAM2 NR1H3 CXCL2 ELL2 KARS1 NRIP1 NIFK ERBB2 KPNA5 ARHGDIB ID2 CLCNKA NR2F1 CXCL10 TESK2 COL4A3 CASP1 BTD DUSP6 PSMC3 DGUOK ANO7 SOD1 GNB5 MRTFB CASP8 RB1 MAST2 LNPEP MAL PHB1 POLR1H HAO2 HS3ST5 TRIB3 RPL4 FOXF2 POLR3C MED12 B4GALT7 EGR1 POLR2B CALCA CACNG4 DRD2 CPNE7 FADD TIAM2 PPM1G ID4 MAPKAPK2 STX12 UQCRQ SVOP CXCL8 ATP6V1E1 RPL27A CCR7 LATS2 PSMD13 MAP3K12 GSK3B RSAD2 F12 CNTRL TFG ROCK1 RHOV OR1L1 MMP23B RPA3 SPG21 IL7R NAIP DHFR SERP1 OPN4 HPCAL1 PRKCA AP2S1 CRK KPNB1 OR2G6 SRI E2F2 CXCR2 NFKBIE LRPAP1 CRH SPG7 FOSB ELOA NPPB RPS6KA3 MAP3K5 KDR PYGM SMC3 TMED2 PRPF18 SMARCD1 SUV39H1 COXFA4 GADD45G PLEC RELA SET RCC1 FSTL1 ERN1 TRAPPC2 PDK3 CRIPTO DNMT1 FFAR1 CRIM1 KCNV1 GNE NOD2 SF3A1 DEFB128 RASA3 SUPT4H1 POLD1 TCEA1 MCM7 HDAC4 NCK1 DNMT3L GEMIN2 RAC1 GRIN2B MAP4K3 KCNK5 PSMD7 DKK2 PPT1 CYP39A1 MXI1 PPARD SH3GLB1 FMR1 LITAF KCNQ3 MAP2 ELN FCGR3A PIK3R3 CDSN HCRTR2 KATNB1 LAMB2 COPA NFRKB UBE2G2 NLRC4 GTF3C3 CNGA3 UBA52 NFKB1 IER3 CASP3 BCR TLR9 PC ARFGEF2 GNA15 MPZL1 GJA1 HFE DAXX PKDREJ GNAI2 PF4 LARGE1 SDCBP2 IVD LHCGR PTEN KCNV2 SDAD1 PXN GNB1 DEFB103A KCNMB4 RUVBL2 IKBKG SHROOM2 KIF13B MTMR6 KCNMA1 CLCF1 NRAP ERO1A PRL TBL3 H2BC26 NR3C1 CHKB MAP3K9 ALDH9A1 RPAIN GUSB SPI1 SNRPD3 PABPC1 SMURF1 ATP7A EIF2AK2 PTPRJ CGREF1 KCNJ6 CD24 CALML5 MX1 COL1A1 INHBA OXTR CDKN2C FGF18 PARD3 NEK11 GLRA1 SLC9A1 BRCA1 GNPDA1 MAP3K13 NUP160 CHRM1 METAP1D P2RX4 PAX8 CDC42EP2 NFS1 ADGRE1 HSBP1 MXD4 TYR VCAN EDNRA LIG4 MAN1A2 CTSE ST8SIA2 DYNC1I1 HEXIM2 LANCL2 BAX SOX10 LRP1 RBPJ BCL3 CEBPG MRPL12 FLT3 ELK3 PPP2R1B GCK CLN3 MTIF2 TP73 MYO6 TAF11 NDUFS3 RUVBL1 ITGA2B PRKACG SORBS1 WNT7B HAND1 ARRB2 MARK2 TESC KLC3 MYH7 SOS1 IFNAR2 HTR2A GALR2 SHC1 DOP1A CBY1 RPL5 B4GALT1 UFD1 COPS5 EIF2B3 SYNRG PRKAG1 CDKN1C GNGT1 PDE6H CKS2 IL2RA TPR MRC2 TGM3 PSMB8 RFC3 PEDS1-UBE2V1 EIF4G2 HCLS1 GPAA1 EML2 POLR2H IL4 AVPR2 UBE2C PRKCD RASGRP1 SLC25A10 CLIP1 PTH KISS1 PPP2R5E BIRC5 TRADD VIPR1 VAMP4 MSH4 TBX2 SMARCD3 LATS1 DPYSL2 EBI3 MC2R RPN1 CXCR4 PRELP NDUFB10 CYP11A1 EIF2B5 MED16 RYR1 VPS28 FOXD3 ISG20 SH3GL1 CDKN1A FXYD2 TNXB SNAP23 DBNL SNF8 GALNT4

Column: 41598_2018_25357_MOESM4_ESM.xlsx-Pathway_database-Unnamed_100
Caption: we queried the induced DE genes in the MSigDB database32. Nine of the top 1**5**  Supplementary table 5
Genes (376): CDT1 DOP1B FKBP2 MCL1 PARD6A HSF2 SLC17A4 USP8 FOXH1 CHRM3 DHRS4 CALCOCO1 FAAH HDAC5 HIF1A EHF OR1L3 MCM2 SLC29A2 GLRA2 HTR2B DUSP8 KCNK1 RPN2 COXFA4L2 ITGB2 BRCA2 HAND2 ERN2 SF1 AP3B1 FFAR2 TIRAP GJA4 FOXE3 ELP2 POLR2C STAG3 LTBR MAP3K11 SNX2 CBLC RPS6KA6 LYST ERBB3 CASP4 RELA SLC26A1 PRLR PTPRK MOV10L1 RAMP2 MYL2 PROX1 CXCR3 CD274 CNGB1 RORA TNIP2 EIF4G3 PTH1R BCAS2 RAC1 EIF2B4 LAMB3 SERPINA5 NCAM1 NFKBIL1 IL5 METAP2 UBE2H TSHR IGFBP3 TAF12 GNAI3 GNGT2 VPS37A BACE1 CRADD MMP24 LASP1 DEFB118 PPM1M LOX SPMAP2 P3H4 IL2RB HGD EYA1 MAP3K2 DAZ1 NFKB1 CRNKL1 CCR8 MAPKAPK5 SLC9A7 ADGRG2 NUP214 IFI6 KNG1 UHRF2 SMURF2 POLD2 F13A1 EEA1 BLMH CNTROB EDN3 PSMC4 NOS2 SETX SLC6A14 NCAPH MAPK1 SH3GL2 CRLF1 NEK6 PRKAR1A TGM3 EIF2AK3 CRABP2 CASP8AP2 ANPEP MAP4K4 HS6ST1 MCM3AP PAIP1 SFN GEMIN5 MRPL23 BTG1 STC1 SNAP29 TBX3 LCK PPARD CANX SDHC KIF1A TRPS1 CASP2 PRKCA GRIN2C NDUFS4 CSNK1E PDE7A SHROOM4 RSF1 KCNK6 HPGD RPS11 SOS1 GNB2 DPYSL3 IL18 ST8SIA5 MX2 SPAG6 DCTPP1 MFSD8 LCP1 TIMM10 DNAJB6 OGDH CHPT1 TNRC6A MYO16 MTIF3 PDIA5 ITPR2 FCGR3B KCNMB1 ATP6AP1 RBL1 RPL28 GBF1 PSMD8 SH3GLB1 PRIM1 EIF3G LIMA1 NR2F2 P2RX7 TNFRSF21 ME1 FAS PRKCI RASA4 STK11 ARHGDIG FSTL3 ECPAS CALCRL PCBD2 ALDOB IRF2 POLR3D HCK IL9 SORBS3 TNF OAZ1 OPRK1 H4C11 EDN1 NME2 PSMD6 FOXE1 HPCAL4 TRIM23 IYD USH2A FLT3LG SNCA PRKAG2 QPRT TSC2 WASF2 ARFIP1 SPO11 MAP3K13 HEBP1 NDUFA13 CTSG THOP1 HNF4A SYT13 SP1 CENPF GNG10 NRCAM PDS5B CDC42EP4 CRHBP RPA1 GNPAT RPL41 PHB2 BMF RYR3 PSMD14 NELFCD KCNN2 ITGAV ITGA3 PRKCE MTMR7 OR2H1 GALR3 NSD1 NCF2 KCNQ5 NLRP1 COL1A2 MAN1B1 CARD9 SMARCE1 KISS1R TSC1 KRTCAP2 NAPA DHFR FGF19 WARS1 AXL MSH5 CXCR5 CGRRF1 TRAK1 RHOA CASP10 ATP6V1F TSPYL2 SKIC2 CPT1A RGS1 CDKN1B CDKN2A POLG HACL1 S100A12 KPNA6 KLC4 MMS19 GNG3 UBE2D1 SYN3 NNMT RFC4 DEFB129 STX6 POLR2I DR1 SNRPE WNT8A MED13 H4C16 SUPT5H CDKN2D PSMB9 PPP2R5D NCK2 E2F3 TDG DKK3 FXYD3 RPGR ATP7B PRPF3 TRAF2 MAP3K6 SCG2 INTS2 EMCN MARS2 CP CXCL11 GUCY2D COG2 NPR1 TGFA CCL2 CLCNKB NRIP1 RAP1A SRSF3 RAF1 CYP11B2 CAPG SUV39H2 NFX1 HAS3 NR1H4 MAST1 GNAI1 PARD6B STT3A PDK4 KIT SF3A2 SQSTM1 BCR PPP3R2 PSMC1 SPINK5 GLYCTK CXCL14 SP4 GTF3C4 PITX2 ROCK2 NDUFB2 EGLN1 VPS45 ENC1 FADS2 ADGRE2 CRK COL4A3 CYP3A4 SDC1 PEX6 MC3R KL MED17 PAX8 FOSL1 IKBKE SCN2A IRF4 GNA12 ART1 DRD4 ID3 DOCK1 CXCL5

Column: 41598_2018_25357_MOESM4_ESM.xlsx-Pathway_database-Unnamed_101
Caption: we queried the induced DE genes in the MSigDB database32. Nine of the top 1**5**  Supplementary table 5
Genes (383): POLH CASP3 TYMP PTK2 ITGB1 GJA5 RGS11 CPA1 MMP3 MCM3 TNIK EP300 PSMC1 HUS1 UPF2 RICTOR ITPR3 PDIA6 PFKFB1 RPS10 TINAG TBX2 KCNK10 DAZL FOSL2 CDKN2B SCN2B SPTA1 PTCH2 GNG12 NME2 MYO16 MAPK3 EIF2AK4 LAMB4 LRP1 CHUK DTNA PRKCG WNT8B NDUFB3 COMMD7 SNAPIN ATP8A1 INTS3 KMO GNG4 PRF1 ALG1 SF3A1 SGO1 NCAM2 SDHD SPRY1 EYA3 SDCBP SNRPF PSMD7 ATP6V1H PSMD2 DPYSL4 ATP6V0A4 POLR2D OAZ2 PTPRM UBE2I S100A7 ZFYVE1 POLD3 ELP3 CDT1 GNB3 IL2RG SYNPO PRIM2 EDNRA RPL29 SLC26A2 RAMP3 NSD1 CASP6 PEX1 MAP3K4 FXYD6 STRADA ANOS1 NDC80 OVGP1 MC4R CRY1 PTK2B SYNRG MAP3K7 SRSF4 IL1A NEU1 OR1L4 DEFB130A CLOCK PRKAG3 CHST4 MME TRAM1 SLC9A7 DIABLO EGLN2 SCN10A HNRNPAB GOT1 STT3B PHF12 CXCL12 CXCR6 DDX39A GJA1 FGF2 SMUG1 AP3B2 BLMH CHD1 EIF2B5 RETSAT LATS1 MTRF1 DOCK2 KTN1 EID1 ALYREF PRPF31 CXCL6 KCNN3 ANXA2 CBX4 ORC2 VCAN BTG4 PEX13 DRD5 MRPL41 SUGT1 NR1I2 MARK1 YARS1 CTSS RAC2 HDAC7 GAR1 CXCR4 SH3GL3 CENPA TNP1 HSF4 SMC1A MINK1 NMUR1 COG3 GNAL CAPRIN2 SUPT4H1 NHERF1 CREB5 RPL27 MRPL12 F2 STAG1 ERBB4 LGALS13 RPL37 IL9R CUL1 NIM1K SNX5 TOLLIP RPL5 RPL6 HTR2C RASA1 MAP4K5 NUP50 EIF5A RFC5 NDUFS4 NLRP3 YWHAB NF2 ADGRB1 COL2A1 RASAL1 CAP1 CBL FCGRT SH3BP5 F13B SRCAP GLRB SDC2 NAPG SF3A3 DRAP1 EN1 SEMA3A PSMC5 RHOA PTH2 SPI1 SOD1 TAF13 PRKAR1B CSGALNACT1 KPNB1 LARGE1 BMPR1B FOXF1 CD28 H1-7 NR5A2 CDKN2C DEFB127 THBD CASP2 PSMC2 NDUFA5 SLC22A16 SLC30A5 NDUFS5 KIF1B LYN SSPN MAST2 CLDN16 TRAF3IP2 POLR2J GTF3C5 RUVBL1 CNGB3 FASLG CARTPT PITX3 NCK2 UBE2D2 HYAL4 FDPS FLT4 HK1 CDKN2A CCR9 MED18 TICAM1 POLR3E PACSIN3 NLGN1 GGA1 CXCL16 CALR NCAM1 TLR1 FOXK2 BCL10 DUSP9 FFAR3 KCNS1 CRTAM DKKL1 GUCY2F KNG1 SYTL1 MNT EIF4H PARD6B EIF3H CALY IL10 GPER1 M6PR IKBKG H4C12 MAP4 CDC42EP5 HIVEP3 KIF11 SMARCA1 TNRC6B NAGA PKD2 TWIST1 MAN1C1 KMT2A MAT1A BMP1 HADHB GNE TCEAL1 GCGR BRCC3 ARHGEF10L MED14 KLK12 DNA2 PHF5A PARN MAPK8IP1 KCNMB2 ITGA4 RIPK2 NME5 LIG3 ITGB2 CORO1A CROCC EEF1E1 CXCL8 CYP19A1 OPLAH TAC1 YES1 NME1 PDE7B ATRX ART3 PPP1CA COX10 KCNK7 HPRT1 BACE2 VPS37B SOCS2 RPA2 GNG11 LIMK1 CRADD RAP1B HRH1 SLC6A2 PSMD9 SYCE1 PRKACA PEX7 MLH1 GRIN2D MYL5 CCM2 MDFI HCLS1 FADS2 TDP1 ARL6IP5 IRF7 CYP46A1 PDGFRB CPT1B DPH3 CHEK1 IGF1R RPL11 CRTC1 B3GAT1 TRIB3 TIMM13 IL6 HNF1A KAT2B ID4 RBL2 NCF4 OPRL1 LTB4R2 PPIA TTN FKBP9 RPS12 SOS2 HEXA GNAI2 LDHA OR2J3 SVOP VIPR1 XCR1 RORB OPA1 ADGRE3 PRKCB E2F6

Column: 41598_2018_25357_MOESM4_ESM.xlsx-Pathway_database-Unnamed_102
Caption: we queried the induced DE genes in the MSigDB database32. Nine of the top 1**5**  Supplementary table 5
Genes (380): IDH1 IL1B MED16 PTPRN DEFB131A CDKN2D RORC F2 SKP1 GNAO1 GJC1 CD1D YOD1 CASP7 PKD2 PSMA1 CLPS PDGFRL NFAT5 TBX3 WASF1 CDKN2C NMUR2 SPRY2 HIPK3 ENG GDF5 NDUFA6 PSME1 NDUFS6 MARK2 PTK2B GNG10 SCN4A RPA1 NME5 TXNRD1 PSMC6 SMAD3 MCM3AP ERGIC1 MC5R ACKR3 NEU2 NR1I3 ECE2 HRC UBE2D3 OPRM1 ELP4 STRADB PA2G4 ATP8A2 FCN1 CTDNEP1 DSN1 MAPK8IP1 DLD SCN11A FASTK NEGR1 PPP1R3C CD3E SF3A2 TBC1D10A HMGA1 SPTBN1 DBF4 IL17F FGF20 MAD2L1 MAPK8IP2 TLR10 IL9 CXCL2 SRGAP1 GRB2 HAO1 GRIP2 SNRPG EYA4 P4HB HTR3A KCNMB1 NME1 UGCG ME1 IGFBP3 RASAL2 POLR3F POLR2E H4C13 SUB1 SYCE2 BRD1 GBA2 POLI CROT SNCB IL12A SYTL2 MRPL51 RBX1 ITPR2 NAGLU RTP3 PATL1 ASGR1 MAG SDC3 SMARCA5 SLC26A3 LIPE MSC DPYSL5 SELENOS CENPC BCL6 NACA SPACA3 PSMD3 PRKACB ITLN1 CBY1 MYL9 TPD52L1 LHB HCCS TRAF5 LAMP2 ENO1 TCF25 LAMTOR5 OXA1L MMP7 NBN COX11 MAP3K9 ARHGEF11 CNN1 NMI SMCP ATP7A EGFR SRC RPL27A BTK PLA2G7 ARRB1 EDNRB NLK CYP27B1 THBS3 GNAI3 KCNMB3 LCK SRI SF3B1 TFR2 GNG5 CDH13 TRAF3 PSMD8 GJA4 SNCAIP WNT9A MMS19 F2R TICAM2 KCNN4 NUFIP1 POLD4 MKNK1 KCNK17 BMP1 MRPL23 CAMK2A ATP6V0B DYRK1B RPS6KA1 PRKAR1A LLGL1 FDXR CARD8 RPS27A PRKACG RAP1A BNIP1 PRKAR2A DBP FPR1 NDUFB4 NUP54 RPA3 MAN2A1 PAOX GTF3C6 OXTR B3GNT3 PEX14 SUPT5H EIF5 RPL3 ROBO1 TRAF6 ITGA5 ITGB3 YBX3 GPR17 P2RY2 PEX6 CXCL9 POLR2K KCNS3 PRP4K CHST5 IFNW1 CLTA MAT2B MED19 RUVBL2 CREBZF PTEN BAG2 NLRC4 CYP4A11 DLK1 GGA2 EPHB1 IQSEC1 INSL3 CXCL13 SRSF5 MFN2 YWHAB HRH2 STEAP2 HDAC9 LATS2 TIMM8B SSH1 KNG1 GH1 UBE2K IL6 SECTM1 CHEK2 GNG12 SOS1 BABAM2 TNKS TMPRSS6 FIBP KYNU KIF15 KIF5A HDAC1 GHRL PRKCA PTF1A HPRT1 TRIP6 ATXN1 STAG2 CTSW SMTN CUL2 PRKCG SLC31A1 IRF8 NEDD4 ALG3 PSMC2 DYRK1A HNRNPD SNX9 NRL PTH2R LDLRAP1 PARD6G SMC4 CSF1R UPF1 NUAK2 BCAM SYN3 RGS12 CC2D1A HTATIP2 REEP1 AOC3 PALLD CAPRIN1 VPS37C LRPAP1 RAPGEF3 TP53BP1 CREBBP CNGA3 SQSTM1 DUSP16 PTN CRTAM CORO1C CASP1 RPL37A MAP3K5 DFFA NDN AGO1 LGTN COG7 USP33 MARK1 CSPG5 CRYAA CPB2 RUNX1T1 RYR1 FOXN1 MMP11 TWIST2 SOCS3 TNRC6C MAPT TOB2 NEK2 CD24 SYT13 MAP7 SYCP1 INTS4 SEMA3B DMBT1 AP3D1 BMP4 GSK3B EP300 EIF3I SMUG1 U2AF1 ERN1 NFX1 WASF2 ECD KLK8 PIAS1 LAMC1 PDE8A HEXB COL4A2 PPIH PSMC3 GOT2 IRF9 SHC3 EPGN CHD2 SLC6A3 FOXD3 EID2 MYLK HPX TAF4 OR1L6 GJA1 KIF1C CASP4 CAP2 CEBPG PFKL NOL3 MOAP1 FOXF2 CYGB PRKCD PLAGL1 MALT1 OR2K2 DOCK4
